Paper: PMC6610914
Source: Rummagene, which extracts columns of genes from supplementary tables. Genes are given as human symbols even where the study used another organism, and not in the table's order.

Column: 40246_2019_213_MOESM1_ESM.docx-3-Name_of_gene
Caption: were filtered through SNP detection filter chain that consists of seven different filters (Fig. **1**)  Table S1. SNV-induced neoplasm-exclusive mutations. Table S2. INDEL-induced neoplasm-exclusive mutations. Table S3. SNP-induced neoplasm-exclusive mutations. Table S4. SIFT score of total SNP sorted by SNP detection filter chain. Table S5. SIFT score of total MNV sorted by MNV detection filter chain. Table S6. Splice variant impact of 42 genes incurred with frameshift deletion mutation due to MNV. Table S7. SIFT score of total INDEL sorted by INDEL detection filter chain. (DOCX 110 kb)
Genes (396): AASDH, ABCC6, ABCF1, ABCF2, ABI2, ACAN, ACAP3, ACSL1, ACSL6, ACTN4, ADAD1, ADAMTS2, ADAMTSL3, ADCY7, ADCYAP1R1, ADGRB1, ADIPOR1, AGT, AHNAK2, ALDH4A1, ALDH5A1, ALG3, ALK, ALMS1, ANK2, ANO4, ANP32E, ANXA10, AOC3, AP3B1, AP5B1, ARHGAP4, ARHGEF28, ARID3B, ASAH1, ASAP1, ASH1L, ASPG, ASTN1, ATP1A3, ATP6V0C, AUP1, B4GALNT1, B4GALT3, BAG5, BCL9L, BLK, BLTP1, BLZF1, BNIP2, BNIP3L, BRF1, BRPF3, BUB1B, C16orf96, C18orf21, C2orf78, C2orf81, C4BPB, C6orf58, CACNA1B, CAND1, CCDC121, CCDC85A, CCDC88C, CD101, CDC42BPG, CDK13, CDRT15, CEMIP, CENPV, CEP104, CEP250, CEP68, CHD3, CILP2, CLSTN1, CMYA5, COL21A1, COL4A3, COL7A1, CORO7, CORO7-PAM16, CPE, CPT1C, CSKMT, CTLA4, CTSE, CUBN, DAZAP1, DCHS1, DCTN1, DDX23, DENND1C, DENND4B, DGAT2L6, DICER1, DIDO1, DNAH11, DNAJC13, DOCK6, DOCK8, DPY19L3, DRG2, DYNC1H1, ECE2, EDC3, EGFLAM, EHMT2, ENPEP, EPB41, ERBB3, ESPL1, EXOC3L1, FAM131A, FAM168B, FAM20A, FAM47E, FAM47E-STBD1, FBN3, FBXW9, FCGBP, FGD6, FHOD1, FHOD3, FNDC1, FNIP1, FRY, FYN, GADD45GIP1, GASK1B, GATB, GBA1, GCC1, GIGYF1, GIT2, GLIS2, GLRA1, GNAI1, GPR83, GREB1L, GRIPAP1, H6PD, HEATR5B, HELZ, HHLA1, HIF3A, HIVEP3, HMGXB3, HPN, IGF2BP1, IL16, IL17F, IL36B, IL38, IRF3, IRX5, ITPKB, ITPR1, ITPRID1, JAK3, JAKMIP2, KANSL3, KAZN, KCNH2, KCNV1, KCTD2, KDM2B, KDM3B, KHNYN, KIAA0408, KIF21B, KIF24, KIRREL2, KLHL2, KLK5, KNTC1, KPNA7, KRT72, LAMA3, LANCL3, LENG8, LGALS4, LGI4, LHCGR, LILRB2, LPA, LRP1, LRP2, LRPPRC, LTBP1, LYSMD4, MAGED2, MAP1B, MAP3K3, MAP4K1, MAPKBP1, MARF1, MAST1, MATN2, MEOX1, MMEL1, MORN3, MPRIP, MRGPRD, MRPL38, MRPS12, MSX1, MUC12, MUC16, MYH6, MYOM3, MYRF, NAA16, NAALADL1, NAGPA, NAV1, NCKAP5L, NDUFA9, NES, NOL6, NOP14, NOP53, NTHL1, NUDT18, OPN1SW, OR10H4, OR13D1, OR1F1, OR2T4, OR8D2, OTUD7A, OXCT1, PACC1, PACS2, PADI3, PARP6, PARPBP, PCDH19, PCDHA5, PCLO, PCNX1, PDE4B, PDE4C, PDE4DIP, PDZD2, PEAK1, PELP1, PEX5, PGLYRP2, PHF14, PI4KA, PI4KB, PKD1, PLCZ1, PLEKHG4B, PLG, PLIN2, PLK3, PLRG1, PLXDC1, PLXNA4, PNKD, POLA1, POLR3D, PPARGC1A, PPCS, PPEF1, PPIP5K1, PREX2, PRR14L, PSME3IP1, PTGS2, PVR, QPRT, RAET1G, RBM22, RCC1, RELN, RESF1, REXO1, RGS12, RGSL1, RHNO1, RNF40, RORC, RPH3A, RPS2, RPS6KA1, RPS6KB1, RPS8, RPTN, RRH, RSBN1, RSPO1, SART3, SASH1, SBSPON, SCFD1, SCIN, SCMH1, SEMA3A, SERPINA4, SF3B2, SH3TC1, SHISA7, SLC22A3, SLC35E2B, SLC38A2, SLC45A3, SLC45A4, SLC5A9, SLC7A6, SLFN12, SMCR8, SMG9, SNAPC3, SNX27, SORD, SOS1, SPINT1, SPTBN4, SRCAP, SREBF1, SSBP4, ST18, ST6GALNAC1, STAB1, STAB2, STARD9, STOML3, SUPT4H1, SVEP1, SYNE1, SYNGAP1, SZT2, TACC2, TAF1C, TARBP1, TAS2R14, TBC1D4, TECTA, TEKT1, TEX15, TFAP2E, TGFB1, THAP9, TLK2, TMC3, TMC7, TMEM131L, TMEM132D, TMEM44, TMEM59L, TNFRSF10B, TNS3, TNXB, TRANK1, TRIM24, TRPA1, TSKS, TTLL2, TULP3, TVP23A, UBE2QL1, UBR4, UFC1, UPF1, USP34, USP39, USP46, USP9Y, UTP20, VAT1L, VCPIP1, VPS33B, VPS39, VWC2L, VWF, WDFY3, WDR81, WDR93, WWP1, XPO6, YJEFN3, ZDHHC15, ZFHX4, ZIC2, ZKSCAN5, ZNF415, ZNF440, ZNF462, ZNF541, ZNF577, ZNF800, ZNF853

Column: 40246_2019_213_MOESM1_ESM.docx-4-Gene
Genes (218): ABCF1, ACHE, ACOT4, ADAMTS7, ADAR, ADAT1, ADCY7, ADGRB2, ADH1A, AHNAK2, ALDH4A1, ALKBH7, ANKLE2, ANKRD12, ANPEP, AP3D1, ARID4B, ARSD, ATP5MF-PTCD1, ATP6V0B, ATR, B4GALT3, BABAM1, BLTP1, C16orf96, CABIN1, CACNA1F, CAMKK2, CATSPERT, CCDC78, CD101, CDK13, CEP250, CEP68, CHPF2, CHRD, CLCNKB, CLGN, CNGB1, CNOT1, CREBBP, CRYBG2, CUBN, CUX2, DAGLB, DCLRE1B, DDX43, DDX60, DENND4B, DMWD, DNAH10, DNAH11, DNAH2, DRG2, DSCAM, DYSF, E2F6, EDC3, EHMT2, ENTREP3, EPHA2, ERGIC2, ERICH6B, ESPL1, EXTL3, EYS, FADS1, FAM131A, FAM161B, FBXL14, FCGBP, FOXB2, FRY, GABRB3, GLG1, GPBP1L1, GPC6, GPN1, GRIPAP1, GTF3A, GTPBP2, H6PD, HAPSTR1, HERC1, HERC2, HHLA1, HSD17B3, HSPG2, ICAM1, IFT46, IL11RA, IPO9, IRF8, JAML, JMJD6, KCND2, KCNN3, KEAP1, KEL, KLHL5, KLK12, KNTC1, KPTN, KRT6A, KRT83, LCT, LILRB2, LOXHD1, LRFN5, LRRC8E, LTBP3, LYPLA1, MAGED1, MAP3K6, MAST2, MAT2A, MEGF6, MEPCE, MGST3, MIA3, MRPL24, MT4, MUC16, MUC2, MUC6, MUL1, MYH2, MYO15A, NCOA1, NLRX1, NOC4L, NOL6, NOS2, NPR3, NRCAM, NTN4, NUP205, OR2A12, PARD3B, PARP6, PDLIM4, PFAS, PHF1, PHLPP2, PIF1, PKD1, PKD2, PLAGL1, PLAT, PRKCG, PRR14L, PSD2, PTCD1, RANBP2, RAPGEF2, RASGRP2, RBM14-RBM4, RBM4, RHBDL3, RIMBP2, RP1L1, RRH, SCG5, SERPINB8, SEZ6L2, SF3A3, SFSWAP, SH2B1, SHANK1, SLC12A9, SLC22A23, SLC22A3, SLC25A29, SLC30A1, SLC34A1, SLC6A12, SMPDL3B, SMURF1, SNRNP25, SNRPA1, SOAT2, SON, SPOCD1, STAG3, STOML2, TACC2, TAF1C, TCAP, TGDS, TJP3, TLN2, TNS1, TOM1L2, TP53BP1, TRAFD1, TRANK1, TRAPPC14, TRIM2, TRIM62, TRIO, TRIOBP, TXNDC11, UHMK1, USP38, VWA3B, VWF, WDCP, WNK2, ZBTB22, ZMYM3, ZNF134, ZNF296, ZNF326, ZNF333, ZNF469, ZNF606, ZNF609, ZNF786

Column: 40246_2019_213_MOESM1_ESM.docx-5-Gene
Genes (42): ADAMTS7, AHNAK2, ARID4B, ARSD, ATP5MF-PTCD1, ATR, B4GALT3, CHPF2, CUBN, DDX60, DNAH10, DNAH2, GTF3A, HSD17B3, IFT46, JMJD6, KCND2, KLHL5, KLK12, MAP3K6, MEPCE, METTL23, MTIF3, MUC2, MYO15A, NOS2, NRCAM, PFAS, PHF1, PIF1, PKD2, PTCD1, RBM14-RBM4, RBM4, SCG5, SF3A3, SH2B1, SLC25A29, SNN, TJP3, TXNDC11, WDCP

Column: 40246_2019_213_MOESM1_ESM.docx-6-Gene
Genes (90): ADAMTS7, ADAMTSL3, AHNAK2, ARID4B, ARSD, ATP5MF-PTCD1, ATR, B4GALT3, BAG5, C2orf42, CCDC78, CEMIP, CENPV, CFAP69, CHPF2, CILP2, CIMAP2, COL21A1, CUBN, DDX60, DNAH10, DNAH2, DYNC1H1, EHMT2, EPB41, EXOSC10, EXTL3, EYS, FBN3, FBXL14, FOXB2, GTF3A, HSD17B3, IFT46, IRF8, JMJD6, KCND2, KCNV1, KLHL5, KLK12, LANCL3, LTBP1, MAP1S, MAP3K6, MEGF6, MEPCE, MORN1, MT4, MUC2, MYO15A, NOC4L, NOS2, NRCAM, NUDT18, OR10H4, PDX1, PFAS, PHF1, PIF1, PKD2, PPCS, PRR14L, PTCD1, RBM14-RBM4, RBM4, RCC1, RELN, RIPOR2, SCG5, SF3A3, SH2B1, SH3TC1, SHE, SLC25A29, SLC30A1, SLC35E2B, SNAPC3, SRCAP, ST6GALNAC2, SZT2, TECTA, TJP3, TRIOBP, TVP23A, TVP23B, TXNDC11, USP46, WDCP, XPO6, ZNF333
